Paper: PMC5344400
Source: Rummagene, which extracts columns of genes from supplementary tables. Genes are given as human symbols even where the study used another organism, and not in the table's order.

Column: pone.0173304.s002.docx-0-Abbreviation
Caption: between patients with TB and healthy controls including 51 up-regulated proteins (fold change >1.25, **S2 Table**)  Abnormally expressed proteins and their expression levels between patients with TB and healthy controls quantified by iTRAQ-2DLC-MS/MS.(DOCX)  Click here for additional data file
Genes (44): IGF2, SHBG, C4BPA, PROZ, BTD, IGFBP5, APOM, C4BPB, FN1, HABP2, MBL2, ORM1, ZYX, CFHR5, APOC2, FETUB, LBP, FCN2, HYOU1, PEBP4, IGFBP3, ITIH3, HBB, PROS1, GP5, APOC4, CRP, KLKB1, NCAM1, QSOX1, HBD, APOC1, IGFBP2, CD14, MRS2, SRGN, PZP, SCN2A, TIMP1, SERPINF1, IGLL5, PPBP, TNXB, CD5L
